Paper: PMC6764485
Source: Rummagene, which extracts columns of genes from supplementary tables. Genes are given as human symbols even where the study used another organism, and not in the table's order.

Column: mmc2.xlsx-Sheet1-Gene_Symbol
Caption: the unprocessed-VWF accumulates in swollen interconnected, possibly specialized elements of the ER (Figure 3; **Video S1**)  Video S1. Animation of 3D Reconstruction of Images Shown in Figure 3, Related to Figure 3
Genes (114): C8orf44-SGK3, MAGED1, RIMBP3B, PCDH18, ADM2, YIF1A, PRELP, ALDH1L2, CRIP1, DSP, FBXL16, ARL1, B4GALT7, PRRC1, TMEM45A, ASS1, KDELR2, MAGED4, PPARA, C11orf24, B9D1, HAPLN1, CCDC8, SELENOM, CHPF, MCEE, FHIT, KCNK6, BOC, PNMA8A, TMEM106A, CYB561D2, PDGFRL, MAGEL2, GBF1, UFM1, RIMBP3C, FKBP11, GGT1, COPZ2, TVP23C, SLC17A5, HOXD1, CD24, GNB3, APCDD1L, TMEM214, ARMH4, ALDH18A1, ACSS1, GSDMB, S1PR4, TSPAN13, KCNAB2, SLC35E1, ANG, ENTPD7, SLC2A10, C17orf107, CDKL3, CPA4, SPC25, SLC17A9, ARFGAP1, SLC46A1, PIMREG, PLK1, ERLEC1, TMEM263, BET1L, GNAZ, SLC41A2, PTX3, TMEM229B, CGREF1, YIPF2, TMEM39A, MAGED4B, DNASE1L3, PRPH2, CDKN3, SRPRB, COG6, TUB, LRRC4, GFPT1, IFT20, RCN3, AOX1, SYT5, TBC1D8B, PCDHB16, GMPPA, PLAT, RFTN2, GPX7, ARF4, CTHRC1, KDELR3, PYCR1, PLPP5, PGM3, LRP1, TVP23C-CDRT4, PDXDC1, ASPHD1, ERCC6L, ECE2, MAGEH1, BBOF1, TAGLN, GEM, B3GNT9, COL1A2
